Paper: PMC11112268
Source: Rummagene, which extracts columns of genes from supplementary tables. Genes are given as human symbols even where the study used another organism, and not in the table's order.

Column: mmc1.docx-3-Supplemental_Table_4_eQTL_results_from_GTEx_transverse_colon_tissue_data_for_identified_variants_and_variants_in_R2_0_5_with_them_5; mmc1.docx-3-Supplemental_Table_4_eQTL_results_from_GTEx_transverse_colon_tissue_data_for_identified_variants_and_variants_in_R2_0_5_with_them_6
Genes (9): BCAP29, CBLL1, DLD, GPR22, LAMB1, PNPLA8, SLC26A3, SLC26A4, THAP5
